Paper: PMC6715576
Gene lists read by software from the paper's tables and supplementary files (Rummagene). Names were converted to human gene symbols, whatever the organism studied; row order is not kept.

Column: WJT-9-62.nxml--Symbol
Caption: Gustafson et al[104] still by transcription analysis found a set of 13 genes (Table **7**)  Genes included in the studyCHCHD 10KLHL 13FJX1METSERUNC5RNF149SPRY4TG1F1KAAG1ST5WNT9AASB15RXRA
Genes (8): RNF149, ASB15, SPRY4, MET, WNT9A, RXRA, DENND2B, FJX1
